Gene lists read by software from the paper's tables and supplementary files (Rummagene). Names were converted to human gene symbols, whatever the organism studied; row order is not kept.

Genes (8): BDNF BRPF1 FKBP5 GRM4 IRF2 MAP2 SLC6A4 TLR4
Column: ijms-22-11312.nxml--Targeted_Gene
Caption: six downregulated and four upregulated miRNAs in depressed subjects [95]. For further details, see **Table 2**  List of studies comparing peripheral miRNA expression data in depression and antidepressant treatment-NR3C1, SIRT1, SERPINE1, RPS6KB1, ATF6, PSEN1MAP2IRF2BRPF1TLR4TNFaMAPK/WntFKBP5Notch1SLC6A4GRM4SLC6A4, HTR1ABDNF

Paper: PMC8582693
